Paper: PMC10547706 (part 1 of 2)
Gene lists read by software from the paper's tables and supplementary files (Rummagene). Names were converted to human gene symbols, whatever the organism studied; row order is not kept.

Column: 41467_2023_41799_MOESM5_ESM.xlsx-Human_heart_uORFs_Cell_2019-Translated_uORF_gene_and_transcript_information
Caption: Several studies have surveyed uORFs at a transcriptome-wide level using ribosome profiling (Ribo-seq)14,**2**  Supplementary Data 2
Genes (914): A4GALT AASDH ABCA8 ABCA9 ABHD13 ABHD17A ABI2 ABLIM1 ABLIM3 ABR ABTB2 ACAA1 ACBD5 ADAM9 ADAMTS4 ADAMTS9 ADCY7 ADD1 ADD3 ADGRF5 ADRA1A AFF4 AGGF1 AHDC1 AIP AKT1S1 ALAS1 ALDH1B1 ALG12 ANG ANGEL2 ANGPT2 ANGPTL1 ANK1 ANK3 ANKH ANKRD1 ANKRD12 ANP32E AP5M1 APBB1IP APBB2 APCDD1 APLP2 APOD AQP1 ARAF AREL1 ARHGAP24 ARHGAP5 ARHGEF11 ARHGEF12 ARHGEF9 ARL5A ARMC1 ASB15 ASB2 ATF2 ATF4 ATF5 ATG13 ATG3 ATG4D ATG9A ATM ATOH8 ATOSB ATP13A2 ATP2C1 ATPAF2 ATXN1 AZI2 B3GALT2 B4GALT4 BACH1 BAHCC1 BBS9 BCL2 BCLAF1 BDP1 BFAR BMP4 BMPR1A BMPR2 BPGM BPNT1 BRD2 BRD3 BRD4 BRMS1 BTG1 BTN3A3 C10orf71 C11orf24 C11orf71 C1RL C1orf105 C1orf162 C1orf21 C3AR1 C5orf22 C6orf62 CAB39L CACNB2 CALCRL CALD1 CANT1 CARF CASKIN2 CCAR1 CCDC159 CCNB1IP1 CCNI CD14 CD36 CDADC1 CDC26 CDC42BPA CDC42SE1 CDC42SE2 CDH11 CDH13 CDH19 CDIPT CDK16 CDK17 CDO1 CELF2 CEMIP2 CENPN CEP104 CEP63 CEP68 CES2 CGGBP1 CHCHD7 CHID1 CHRM2 CILK1 CIPC CKMT2 CLCN3 CLCN4 CLDN12 CLOCK CMAS CNOT1 CNOT4 CNOT7 COA1 COA4 COBL COL8A1 COQ10A COQ4 CPEB4 CPED1 CRADD CREB3 CREBL2 CRLS1 CRYAB CSDE1 CSGALNACT1 CTBP1 CTBP2 CTNS CTTN CUEDC2 CUL3 CUL5 CUTA CUX1 CYB561A3 CYLD CYP1B1 CYP39A1 CYSLTR2 DAXX DBNDD2 DBP DCAF16 DCAF8 DCN DCP2 DCUN1D3 DDHD2 DDIT3 DENND2B DEPTOR DEXI DGLUCY DHTKD1 DHX30 DIPK1A DLC1 DMPK DNAJC19 DNPEP DOCK4 DOK7 DPH2 DRAM2 DSE DTNA DUSP26 DUT DYRK2 EBAG9 ECSCR ECSIT EDEM2 EEF1B2 EGLN2 EI24 EIF2S2 EIF4G1 EIF4G2 ELF2 ELOC ELP1 ENY2 EOLA1 EP300 EPHA3 EPN2 EPS15 ERCC1 ERCC6L2 ERCC8 ETF1 ETFRF1 ETV1 ETV5 EXOC5 EXT1 EXTL1 EXTL2 EXTL3 FAM107A FAM110B FAM110D FAM120AOS FAM131A FAM13A FAM13C FAM174A FAM180A FAM204A FAM53C FASTK FASTKD1 FASTKD4 FASTKD5 FBLN5 FBN2 FBXL5 FBXO40 FBXW5 FDPS FEM1A FEM1C FGD2 FGF1 FGF12 FGF18 FGF7 FGFR1 FGFR1OP2 FHIP1B FIBIN FILIP1 FILIP1L FKBP14 FNDC3A FOXN2 FRYL FYCO1 FZD1 FZD6 GALNT15 GALNT18 GAS1 GASK1B GATA4 GATA6 GBA1 GCNT2 GEMIN6 GGA1 GGPS1 GHDC GJC1 GLUL GMCL1 GNB1 GNPAT GOLGA4 GOLIM4 GOLM1 GPAM GPAT4 GPATCH4 GPBP1 GPR155 GPR22 GRAMD2B GRB2 GSK3B GSN GTF2H1 GUCD1 HACL1 HAND2 HAX1 HDAC5 HDGFL3 HDHD3 HERC4 HERPUD2 HIC1 HIGD1B HIPK3 HIVEP2 HJV HMGN5 HNRNPC HNRNPR HPS1 HPS4 HRAS HRH2 HSF1 HSPBP1 HUWE1 HYAL1 HYAL2 IBTK ICAM2 IFITM2 IFRD1 IFT80 IGSF3 IGSF8 IKZF5 IL6ST INPP4B INSIG2 INTS3 IPO8 IRS1 ISG20L2 ISLR ITCH ITGA1 ITGB1BP1 ITPRIPL2 JPH2 JTB KANK1 KAT6A KBTBD2 KCNAB2 KCNH2 KCNJ8 KCNMB1 KCNMB4 KDM5A KDM5C KDR KIAA1191 KIF1C KIF9 KITLG KLF4 KLF7 KLF9 KLHL24 KLHL3 KLHL34 KMT2E KMT5B KRCC1 KXD1 LAMA4 LARGE1 LATS2 LCOR LDLRAD4 LHFPL6 LIMCH1 LMBR1 LMTK2 LNPEP LOXL1 LPAR6 LRRC10 LRRC14 LRRC2 LRRC32 LRRC39 LRRC8A LRRC8B LRRFIP2 LSM1 LSM10 LST1 LZIC M6PR MAF MAF1 MAML1 MAN1A2 MANEA MAP3K20 MAP3K7CL MAP4 MAPDA MAPK4 MAPK6 MAPKAP1 MAPKBP1 MARCHF3 MARCHF5 MARK2 MAST4 MBD4 MBNL1 MBNL2 MCRS1 MED1 MEGF8 MEGF9 MEOX1 METTL13 METTL16 METTL22 METTL23 METTL25B MFN1 MFN2 MGAT1 MGAT2 MGAT4B MGAT5 MICAL2 MICOS13 MID1 MID1IP1 MINDY1 MINDY2 MIS12 MKKS MMGT1 MOAP1 MORF4L2 MPZL2 MRPS21 MRRF MRS2 MS4A6A MTERF2 MTFR1 MTIF3 MTR MTUS1 MTUS2 MYL6B MYO18B MYO9B MYOCD MYPN N4BP2L2 NAGA NARS1 NCAPD2 NCK2 NCOA3 NCOA4 NDUFC1 NDUFS8 NEIL2 NET1 NF1 NF2 NFE2L1 NFE2L2 NFIL3 NHLRC2 NHLRC3 NIPA2 NIPAL3 NKAPD1 NKX2-5 NNT NOL3 NOTCH2 NR1D1 NR2F2 NREP NRP1 NRSN2 NSUN3 NUDT2 NUDT3 NUDT4 NUMB NUP42 NXPE3 OCIAD1 OGG1 P2RY14 P4HTM PACSIN2 PAFAH1B1 PALLD PALMD PAM PANX1 PARL PARP11 PCBP4 PCDH12 PCDH9 PCDHGA3 PCGF5 PCIF1 PCM1 PCNX1 PCSK7 PDGFD PDGFRA PDPR PDZD2 PEAK1 PELO PER3 PEX2 PEX26 PGF PGR PHACTR2 PHB1 PHF19 PHF6 PHKG1 PI4KB PIAS2 PIGW PIH1D1 PIK3C3 PIK3CD PIKFYVE PIP5K1A PKIG PKNOX2 PLA2G5 PLAG1 PLCL1 PLD3 PLEKHA3 PLEKHM3 PLEKHO1 PLPPR2 PLXNB2 PNISR PNPLA8 POGLUT2 POLD2 POLG POPDC1 PPARD PPM1B PPM1F PPP1R12B PPP1R15A PPP1R15B PPP1R3B PPP1R3G PPP1R8 PPP2R3A PPP4R3A PPP6R3 PPTC7 PREB PRELID1 PRKAG2 PRKAR1A PRKD3 PRMT2 PROSER1 PRRC2A PRRC2C PRRX1 PSEN1 PSPC1 PTEN PTGER4 PTPA PTPN21 PTPRC PTPRG PXDC1 PXDNL PXN RAB11FIP2 RAB12 RAB30 RABEP2 RAD17 RAF1 RALB RARB RASGRP3 RASSF4 RBCK1 RBFOX1 RBSN RCAN1 RCBTB2 REPS1 RFTN1 RFX5 RGL1 RGP1 RHEB RHOB RHOBTB2 RHOJ RIC8A RIOK1 RIPOR1 RNF10 RNF130 RNF146 RNF152 RNF167 RNF168 RNF34 RNF41 RPL10 RPL17 RPL34 RPLP0 RPS6KL1 RSAD2 RSPRY1 RTN4IP1 RUVBL2 RWDD1 RXRG S1PR1 SAR1B SAT1 SATB1 SAV1 SCAF11 SCAF4 SCAP SCARA5 SCHIP1 SCN5A SDHB SEC14L1 SEC31A SEMA3B SEMA4D SEMA6D SENP6 SERP1 SERTAD1 SERTAD2 SESN1 SESN3 SF3B3 SGCD SGMS1 SGMS2 SH3BP5L SH3D19 SH3KBP1 SH3RF2 SIDT2 SIKE1 SLAIN2 SLC20A1 SLC20A2 SLC25A26 SLC25A44 SLC2A3 SLC30A9 SLC33A2 SLC35A5 SLC35E2B SLC38A1 SLC39A7 SLC39A9 SLC41A1 SLC46A3 SLC4A2 SLC52A3 SLC5A1 SLC7A6 SLC8B1 SLC9B2 SLCO2B1 SLCO5A1 SLF2 SLMAP SLU7 SMAD1 SMAD5 SMAD6 SMG5 SMIM15 SMIM3 SMPX SMS SMURF2 SMYD1 SNRK SNRPN SNX11 SNX13 SNX19 SOCS4 SORBS1 SORBS2 SOX12 SOX4 SPACA9 SPECC1L SPMIP6 SPOP SPRY1 SPRY2 SPRYD3 SRSF5 SSR1 ST3GAL1 ST3GAL2 ST6GALNAC4 STARD7 STAT3 STAT6 STING1 STK16 STN1 SULF1 SVIL SYMPK SYNPO SYS1 TAF2 TAF7 TANK TASP1 TAX1BP1 TBCCD1 TBX20 TBX5 TBXA2R TCF4 TECPR1 TECRL TFAM THAP7 THOC6 THRAP3 THUMPD3 THYN1 TINF2 TLNRD1 TM4SF1 TM4SF18 TMEM106C TMEM109 TMEM129 TMEM140 TMEM184C TMEM187 TMEM204 TMEM205 TMEM259 TMEM50A TMEM60 TMEM63A TMEM69 TMEM71 TMEM79 TMEM87A TMEM94 TMT1A TMTC3 TNFAIP2 TNFRSF11B TNFRSF14 TNFRSF19 TNFRSF1A TNNT2 TNPO3 TOGARAM1 TOMM40L TOR1AIP1 TOR1AIP2 TPST1 TPST2 TRAK2 TRIL TRIM26 TRIM27 TRIM41 TRIM69 TRIP11 TRIP12 TRMT112 TRMT2B TRPM7 TSC1 TSHZ1 TSPAN12 TSPAN14 TUBA1A TUBG2 TUSC3 TXNRD1 TYK2 TYW3 UBE2E3 UBE3B UBL3 UBL7 UBLCP1 UCP2 UGDH UGP2 UQCRQ USF1 USP10 USP16 USP20 USP38 USP8 VIT VPS39 VPS8 VSNL1 WAC WBP1 WDR13 WDR4 WIPF1 WIPI2 WNK1 WRN WWP1 YIF1A YIPF1 YIPF4 ZBED3 ZBED6 ZBED8L ZBTB16 ZBTB17 ZBTB37 ZBTB38 ZC3H11A ZC3H7A ZCRB1 ZDHHC3 ZDHHC4 ZDHHC5 ZDHHC6 ZDHHC7 ZDHHC9 ZEB2 ZFAND2A ZFAND6 ZFTRAF1 ZFYVE1 ZFYVE26 ZFYVE9 ZHX2 ZMPSTE24 ZNF106 ZNF146 ZNF180 ZNF283 ZNF317 ZNF32 ZNF33B ZNF394 ZNF41 ZNF420 ZNF45 ZNF461 ZNF496 ZNF501 ZNF521 ZNF524 ZNF526 ZNF540 ZNF544 ZNF585B ZNF586 ZNF610 ZNF655 ZNF664 ZNF677 ZNF689 ZNF740 ZNF770 ZSCAN32 ZZZ3

Column: 41467_2023_41799_MOESM5_ESM.xlsx-Human_heart_uORFs_Cell_2019-Unnamed_1; 41467_2023_41799_MOESM5_ESM.xlsx-919_Human_uORF_mRNAs-Unnamed_0
Caption: Several studies have surveyed uORFs at a transcriptome-wide level using ribosome profiling (Ribo-seq)14,**2**  Supplementary Data 2
Genes (913): A4GALT AASDH ABCA8 ABCA9 ABHD13 ABHD17A ABI2 ABLIM1 ABLIM3 ABR ABTB2 ACAA1 ACBD5 ADAM9 ADAMTS4 ADAMTS9 ADCY7 ADD1 ADD3 ADGRF5 ADRA1A AFF4 AGGF1 AHDC1 AIP AKT1S1 ALAS1 ALDH1B1 ALG12 ANG ANGEL2 ANGPT2 ANGPTL1 ANK1 ANK3 ANKH ANKRD1 ANKRD12 ANP32E AP5M1 APBB1IP APBB2 APCDD1 APLP2 APOD AQP1 ARAF AREL1 ARHGAP24 ARHGAP5 ARHGEF11 ARHGEF12 ARHGEF9 ARL5A ARMC1 ASB15 ASB2 ATF2 ATF4 ATF5 ATG13 ATG3 ATG4D ATG9A ATM ATOH8 ATOSB ATP13A2 ATP2C1 ATPAF2 ATXN1 AZI2 B3GALT2 B4GALT4 BACH1 BAHCC1 BBS9 BCL2 BCLAF1 BDP1 BFAR BMP4 BMPR1A BMPR2 BPGM BPNT1 BRD2 BRD3 BRD4 BRMS1 BTG1 BTN3A3 C10orf71 C11orf24 C11orf71 C1RL C1orf105 C1orf162 C1orf21 C3AR1 C5orf22 C6orf62 CAB39L CACNB2 CALCRL CALD1 CANT1 CARF CASKIN2 CCAR1 CCDC159 CCNB1IP1 CCNI CD14 CD36 CDADC1 CDC26 CDC42BPA CDC42SE1 CDC42SE2 CDH11 CDH13 CDH19 CDIPT CDK16 CDK17 CDO1 CELF2 CEMIP2 CENPN CEP104 CEP63 CEP68 CES2 CGGBP1 CHCHD7 CHID1 CHRM2 CILK1 CIPC CKMT2 CLCN3 CLCN4 CLDN12 CLOCK CMAS CNOT1 CNOT4 CNOT7 COA1 COA4 COBL COL8A1 COQ10A COQ4 CPEB4 CPED1 CRADD CREB3 CREBL2 CRLS1 CRYAB CSDE1 CSGALNACT1 CTBP1 CTBP2 CTNS CTTN CUEDC2 CUL3 CUL5 CUTA CUX1 CYB561A3 CYLD CYP1B1 CYP39A1 CYSLTR2 DAXX DBNDD2 DBP DCAF16 DCAF8 DCN DCP2 DCUN1D3 DDHD2 DDIT3 DENND2B DEPTOR DEXI DGLUCY DHTKD1 DHX30 DIPK1A DLC1 DMPK DNAJC19 DNPEP DOCK4 DOK7 DPH2 DRAM2 DSE DTNA DUSP26 DUT DYRK2 EBAG9 ECSCR ECSIT EDEM2 EEF1B2 EGLN2 EI24 EIF2S2 EIF4G1 EIF4G2 ELF2 ELOC ELP1 ENY2 EOLA1 EP300 EPHA3 EPN2 EPS15 ERCC1 ERCC6L2 ERCC8 ETF1 ETFRF1 ETV1 ETV5 EXOC5 EXT1 EXTL1 EXTL2 EXTL3 FAM107A FAM110B FAM110D FAM120AOS FAM131A FAM13A FAM13C FAM174A FAM180A FAM204A FAM53C FASTK FASTKD1 FASTKD4 FASTKD5 FBLN5 FBN2 FBXL5 FBXO40 FBXW5 FDPS FEM1A FEM1C FGD2 FGF1 FGF12 FGF18 FGF7 FGFR1 FGFR1OP2 FHIP1B FIBIN FILIP1 FILIP1L FKBP14 FNDC3A FOXN2 FRYL FYCO1 FZD1 FZD6 GALNT15 GALNT18 GAS1 GASK1B GATA4 GATA6 GBA1 GCNT2 GEMIN6 GGA1 GGPS1 GHDC GJC1 GLUL GMCL1 GNB1 GNPAT GOLGA4 GOLIM4 GOLM1 GPAM GPAT4 GPATCH4 GPBP1 GPR155 GPR22 GRAMD2B GRB2 GSK3B GSN GTF2H1 GUCD1 HACL1 HAND2 HAX1 HDAC5 HDHD3 HERC4 HERPUD2 HIC1 HIGD1B HIPK3 HIVEP2 HJV HMGN5 HNRNPC HNRNPR HPS1 HPS4 HRAS HRH2 HSF1 HSPBP1 HUWE1 HYAL1 HYAL2 IBTK ICAM2 IFITM2 IFRD1 IFT80 IGSF3 IGSF8 IKZF5 IL6ST INPP4B INSIG2 INTS3 IPO8 IRS1 ISG20L2 ISLR ITCH ITGA1 ITGB1BP1 ITPRIPL2 JPH2 JTB KANK1 KAT6A KBTBD2 KCNAB2 KCNH2 KCNJ8 KCNMB1 KCNMB4 KDM5A KDM5C KDR KIAA1191 KIF1C KIF9 KITLG KLF4 KLF7 KLF9 KLHL24 KLHL3 KLHL34 KMT2E KMT5B KRCC1 KXD1 LAMA4 LARGE1 LATS2 LCOR LDLRAD4 LHFPL6 LIMCH1 LMBR1 LMTK2 LNPEP LOXL1 LPAR6 LRRC10 LRRC14 LRRC2 LRRC32 LRRC39 LRRC8A LRRC8B LRRFIP2 LSM1 LSM10 LST1 LZIC M6PR MAF MAF1 MAML1 MAN1A2 MANEA MAP3K7CL MAP4 MAPDA MAPK4 MAPK6 MAPKAP1 MAPKBP1 MARCHF3 MARCHF5 MARK2 MAST4 MBD4 MBNL1 MBNL2 MCRS1 MED1 MEGF8 MEGF9 MEOX1 METTL13 METTL16 METTL22 METTL23 METTL25B MFN1 MFN2 MGAT1 MGAT2 MGAT4B MGAT5 MICAL2 MICOS13 MID1 MID1IP1 MINDY1 MINDY2 MIS12 MKKS MMGT1 MOAP1 MORF4L2 MPZL2 MRPS21 MRRF MRS2 MS4A6A MTERF2 MTFR1 MTIF3 MTR MTUS1 MTUS2 MYL6B MYO18B MYO9B MYOCD MYPN N4BP2L2 NAGA NARS1 NCAPD2 NCK2 NCOA3 NCOA4 NDUFC1 NDUFS8 NEIL2 NET1 NF1 NF2 NFE2L1 NFE2L2 NFIL3 NHLRC2 NHLRC3 NIPA2 NIPAL3 NKAPD1 NKX2-5 NNT NOL3 NOTCH2 NR1D1 NR2F2 NREP NRP1 NRSN2 NSUN3 NUDT2 NUDT3 NUDT4 NUMB NUP42 NXPE3 OCIAD1 OGG1 P2RY14 P4HTM PACSIN2 PAFAH1B1 PALLD PALMD PAM PANX1 PARL PARP11 PCBP4 PCDH12 PCDH9 PCDHGA3 PCGF5 PCIF1 PCM1 PCNX1 PCSK7 PDGFD PDGFRA PDPR PDZD2 PEAK1 PELO PER3 PEX2 PEX26 PGF PGR PHACTR2 PHB1 PHF19 PHF6 PHKG1 PI4KB PIAS2 PIGW PIH1D1 PIK3C3 PIK3CD PIKFYVE PIP5K1A PKIG PKNOX2 PLA2G5 PLAG1 PLCL1 PLD3 PLEKHA3 PLEKHM3 PLEKHO1 PLPPR2 PLXNB2 PNISR PNPLA8 POGLUT2 POLD2 POLG POPDC1 PPARD PPM1B PPM1F PPP1R12B PPP1R15A PPP1R15B PPP1R3B PPP1R3G PPP1R8 PPP2R3A PPP4R3A PPP6R3 PPTC7 PREB PRELID1 PRKAG2 PRKAR1A PRKD3 PRMT2 PROSER1 PRRC2A PRRC2B PRRC2C PRRX1 PSEN1 PSPC1 PTEN PTGER4 PTPA PTPN21 PTPRC PTPRG PXDC1 PXDNL PXN RAB11FIP2 RAB12 RAB30 RABEP2 RAD17 RAF1 RALB RARB RASGRP3 RASSF4 RBCK1 RBFOX1 RBSN RCAN1 RCBTB2 REPS1 RFTN1 RFX5 RGL1 RGP1 RHEB RHOB RHOBTB2 RHOJ RIC8A RIOK1 RIPOR1 RNF10 RNF130 RNF146 RNF152 RNF167 RNF168 RNF34 RNF41 RPL10 RPL17 RPL34 RPLP0 RPS6KL1 RSAD2 RSPRY1 RTN4IP1 RUVBL2 RWDD1 RXRG S1PR1 SAR1B SAT1 SATB1 SAV1 SCAF11 SCAF4 SCAP SCARA5 SCHIP1 SCN5A SDHB SEC14L1 SEC31A SEMA3B SEMA4D SEMA6D SENP6 SERP1 SERTAD1 SERTAD2 SESN1 SESN3 SF3B3 SGCD SGMS1 SGMS2 SH3BP5L SH3D19 SH3KBP1 SH3RF2 SIDT2 SIKE1 SLAIN2 SLC20A1 SLC20A2 SLC25A26 SLC25A44 SLC2A3 SLC30A9 SLC33A2 SLC35A5 SLC35E2B SLC38A1 SLC39A7 SLC39A9 SLC41A1 SLC46A3 SLC4A2 SLC52A3 SLC5A1 SLC7A6 SLC8B1 SLC9B2 SLCO2B1 SLCO5A1 SLF2 SLMAP SLU7 SMAD1 SMAD5 SMAD6 SMG5 SMIM15 SMIM3 SMPX SMS SMURF2 SMYD1 SNRK SNRPN SNX11 SNX13 SNX19 SOCS4 SORBS1 SORBS2 SOX12 SOX4 SPACA9 SPECC1L SPMIP6 SPOP SPRY1 SPRY2 SPRYD3 SRSF5 SSR1 ST3GAL1 ST3GAL2 ST6GALNAC4 STARD7 STAT3 STAT6 STING1 STK16 STN1 SULF1 SVIL SYMPK SYNPO SYS1 TAF2 TAF7 TANK TASP1 TAX1BP1 TBCCD1 TBX20 TBX5 TBXA2R TCF4 TECPR1 TECRL TFAM THAP7 THOC6 THRAP3 THUMPD3 THYN1 TINF2 TLNRD1 TM4SF1 TM4SF18 TMEM106C TMEM109 TMEM129 TMEM140 TMEM184C TMEM187 TMEM204 TMEM205 TMEM259 TMEM50A TMEM60 TMEM63A TMEM69 TMEM71 TMEM79 TMEM87A TMEM94 TMT1A TMTC3 TNFAIP2 TNFRSF11B TNFRSF14 TNFRSF19 TNFRSF1A TNNT2 TNPO3 TOGARAM1 TOMM40L TOR1AIP1 TOR1AIP2 TPST1 TPST2 TRAK2 TRIL TRIM26 TRIM27 TRIM41 TRIM69 TRIP11 TRIP12 TRMT112 TRMT2B TRPM7 TSC1 TSHZ1 TSPAN12 TSPAN14 TUBA1A TUBG2 TUSC3 TXNRD1 TYK2 TYW3 UBE2E3 UBE3B UBL3 UBL7 UBLCP1 UCP2 UGDH UGP2 UQCRQ USF1 USP10 USP16 USP20 USP38 USP8 VIT VPS39 VPS8 VSNL1 WAC WBP1 WDR13 WDR4 WIPF1 WIPI2 WNK1 WRN WWP1 YIF1A YIPF1 YIPF4 ZBED3 ZBED6 ZBED8L ZBTB16 ZBTB17 ZBTB37 ZBTB38 ZC3H11A ZC3H7A ZCRB1 ZDHHC3 ZDHHC4 ZDHHC5 ZDHHC6 ZDHHC7 ZDHHC9 ZEB2 ZFAND2A ZFAND6 ZFTRAF1 ZFYVE1 ZFYVE26 ZFYVE9 ZHX2 ZMPSTE24 ZNF106 ZNF146 ZNF180 ZNF283 ZNF317 ZNF32 ZNF33B ZNF394 ZNF41 ZNF420 ZNF45 ZNF461 ZNF496 ZNF501 ZNF521 ZNF524 ZNF526 ZNF540 ZNF544 ZNF585B ZNF586 ZNF610 ZNF655 ZNF664 ZNF677 ZNF689 ZNF740 ZNF770 ZSCAN32 ZZZ3

Column: 41467_2023_41799_MOESM5_ESM.xlsx-Overlapped_425_h_m_uORF_mRNAs-425_overlapped_human_and_mouse_uORF_containing_mRNAs
Caption: Several studies have surveyed uORFs at a transcriptome-wide level using ribosome profiling (Ribo-seq)14,**2**  Supplementary Data 2
Genes (425): A4GALT ABHD13 ABI2 ABLIM3 ABTB2 ACBD5 ADAM9 ADAMTS9 ADCY7 ADGRF5 ADRA1A AFF4 AGGF1 AHDC1 AIP ANGEL2 APBB2 AREL1 ARHGAP5 ARHGEF11 ARHGEF12 ARL5A ARMC1 ASB2 ATF2 ATG13 ATG9A ATOH8 ATOSB ATPAF2 ATXN1 AZI2 B3GALT2 BBS9 BCL2 BCLAF1 BDP1 BFAR BMP4 BMPR1A BMPR2 BPGM BRD2 BRD3 C3AR1 CAB39L CALCRL CANT1 CARF CASKIN2 CCAR1 CCDC159 CD36 CDC42SE2 CDH11 CDH13 CDIPT CDK16 CEMIP2 CEP104 CEP63 CGGBP1 CHCHD7 CHRM2 CILK1 CLCN3 CLCN4 CLDN12 CNOT4 CNOT7 COBL CPED1 CRADD CREB3 CRLS1 CRYAB CSDE1 CSGALNACT1 CTBP2 CTTN CYB561A3 CYLD CYP39A1 DCAF8 DCN DCUN1D3 DENND2B DLC1 DMPK DRAM2 DTNA DYRK2 EBAG9 ECSIT EDEM2 EEF1B2 EGLN2 EIF4G1 EIF4G2 ELF2 EP300 EPN2 EXOC5 EXT1 EXTL1 EXTL2 EXTL3 FAM110B FAM131A FAM174A FAM204A FASTK FASTKD4 FBLN5 FBXO40 FEM1C FGF1 FGFR1 FGFR1OP2 FIBIN FILIP1L FNDC3A FRYL FYCO1 FZD1 GALNT15 GALNT18 GAS1 GASK1B GATA4 GBA1 GGA1 GGPS1 GJC1 GMCL1 GNB1 GOLGA4 GOLIM4 GPAT4 GPATCH4 GPBP1 GPR155 GPR22 GSK3B GTF2H1 GUCD1 HAND2 HDHD3 HERPUD2 HIGD1B HIPK3 HIVEP2 HJV HPS4 HSF1 HSPBP1 HUWE1 HYAL2 IBTK IFRD1 IGSF3 IKZF5 IL6ST INSIG2 INTS3 IPO8 IRS1 ISLR ITCH ITGA1 ITPRIPL2 JPH2 JTB KAT6A KBTBD2 KCNJ8 KDM5A KDM5C KIF1C KLF4 KLF9 KLHL24 KMT5B LAMA4 LARGE1 LDLRAD4 LMBR1 LMTK2 LOXL1 LRRC32 LRRC39 LRRFIP2 LSM1 LZIC MAF1 MAN1A2 MAPDA MAPK4 MAPK6 MAPKAP1 MARK2 MBNL1 MBNL2 MCRS1 MED1 MEGF8 MEGF9 MEOX1 METTL13 METTL16 MFN1 MFN2 MGAT1 MGAT2 MGAT5 MID1IP1 MINDY1 MINDY2 MIS12 MKKS MMGT1 MORF4L2 MRRF MYOCD MYPN NARS1 NCOA3 NDUFS8 NF2 NFE2L1 NFIL3 NIPA2 NIPAL3 NKX2-5 NR1D1 NSUN3 NUDT3 NUDT4 OCIAD1 PAFAH1B1 PALLD PALMD PAM PCGF5 PCIF1 PCM1 PDGFRA PDPR PEAK1 PER3 PEX2 PGF PI4KB PIP5K1A PKIG PLD3 PLEKHA3 PLEKHM3 PLXNB2 PNPLA8 PPARD PPM1B PPP1R12B PPP1R15A PPP1R15B PPP1R3B PPP6R3 PPTC7 PREB PRELID1 PRKAG2 PRKAR1A PRKD3 PSPC1 PTEN PTPA PTPN21 PTPRG RAF1 RALB RARB RASGRP3 RBCK1 RBSN RFTN1 RFX5 RHEB RHOB RHOBTB2 RHOJ RNF146 RNF152 RNF167 RNF41 RPL34 RSPRY1 RTN4IP1 RUVBL2 RXRG S1PR1 SATB1 SAV1 SCAF11 SCAP SCARA5 SCN5A SDHB SEC14L1 SEMA3B SEMA4D SEMA6D SENP6 SERTAD1 SERTAD2 SESN1 SF3B3 SGCD SGMS1 SH3BP5L SH3RF2 SLAIN2 SLC20A1 SLC20A2 SLC25A26 SLC25A44 SLC35A5 SLC38A1 SLC39A7 SLC39A9 SLC41A1 SLC46A3 SLC4A2 SLCO2B1 SLCO5A1 SLMAP SMAD5 SMAD6 SMG5 SMIM15 SMPX SMURF2 SNRK SNX13 SNX19 SOCS4 SORBS1 SORBS2 SOX12 SOX4 SPOP SPRY1 SRSF5 ST3GAL2 ST6GALNAC4 STARD7 STAT6 SULF1 SVIL SYMPK SYS1 TAF2 TASP1 TBCCD1 TBX5 TCF4 TINF2 TLNRD1 TM4SF1 TMEM129 TMEM140 TMEM184C TMEM204 TMEM205 TMEM50A TMEM69 TMEM71 TMTC3 TNFRSF14 TNFRSF1A TNPO3 TOMM40L TOR1AIP1 TOR1AIP2 TPST1 TRAK2 TRIL TRIM26 TRIM41 TRIP11 TRMT112 TSC1 TSHZ1 TSPAN12 TUBG2 TYK2 UBE2E3 UBL3 UBL7 UCP2 USF1 USP10 USP16 USP20 USP8 WAC WBP1 WDR13 WNK1 WWP1 YIF1A ZBTB17 ZBTB38 ZDHHC3 ZDHHC4 ZDHHC5 ZDHHC6 ZDHHC7 ZDHHC9 ZEB2 ZFAND2A ZFTRAF1 ZFYVE1 ZFYVE26 ZFYVE9 ZZZ3

Column: 41467_2023_41799_MOESM5_ESM.xlsx-1968_Mouse_uORF_mRNAs-Unnamed_1
Caption: Several studies have surveyed uORFs at a transcriptome-wide level using ribosome profiling (Ribo-seq)14,**2**  Supplementary Data 2
Genes (1787): A4GALT AAK1 ABCA1 ABCA3 ABCA6 ABCB6 ABCB8 ABCD2 ABHD13 ABHD14A ABHD4 ABI2 ABL2 ABLIM3 ABTB2 ACACB ACADSB ACAP2 ACBD5 ACP6 ACSL5 ACTC1 ACVR1 ADAM9 ADAMTS5 ADAMTS9 ADAMTSL4 ADARB1 ADCK1 ADCY5 ADCY6 ADCY7 ADCY8 ADCY9 ADGRF5 ADGRL2 ADORA1 ADORA2A ADRA1A ADRA1B ADRA1D AFF4 AFTPH AGGF1 AGPAT1 AGPAT3 AGPAT5 AHCTF1 AHDC1 AIFM1 AIP AJUBA AK2 AKAP1 AKAP10 AKAP9 AKT1 AKT2 AKTIP ALDH4A1 ALDH9A1 ALG9 ALKBH5 ALPK2 ALS2CL AMBRA1 AMER1 AMMECR1L AMZ2 ANAPC1 ANAPC13 ANGEL2 ANGPT1 ANK2 ANKRA2 ANKRD11 ANKRD13C ANP32B AP1AR AP4S1 APBA3 APBB2 APC APLNR APOBEC1 APOO AREL1 ARHGAP10 ARHGAP12 ARHGAP20 ARHGAP29 ARHGAP31 ARHGAP32 ARHGAP42 ARHGAP5 ARHGDIA ARHGEF11 ARHGEF12 ARHGEF15 ARHGEF17 ARHGEF7 ARL2BP ARL4C ARL5A ARL6 ARMC1 ARMC5 ARMCX1 ARMCX2 ARMCX4 ARMCX5 ARRDC3 ARSK ART3 ART4 ASB14 ASB2 ASB7 ASB8 ASF1A ATF1 ATG13 ATG4C ATOH8 ATOSB ATP11A ATP2B1 ATP2B4 ATP5PF ATP6V1H ATPAF2 ATRNL1 ATRX ATXN1 ATXN1L ATXN7L3 AURKAIP1 AZI2 AZIN1 B3GALT2 B4GALT3 B4GALT6 BACE1 BAD BAG3 BAG5 BAG6 BAK1 BAMBI BAZ2A BBS9 BCHE BCKDK BCL2 BCL2L1 BCL2L2 BCL9L BCLAF1 BCOR BDP1 BECN1 BET1 BFAR BIRC2 BIVM BLCAP BLTP3A BLTP3B BMI1 BMP4 BMP6 BMPR1A BMPR2 BOC BPGM BPNT2 BPTF BRD2 BRD3 BRWD3 BSCL2 BTAF1 BTBD3 BTBD7 BUD31 BYSL C1D C1QC C1QTNF12 C1QTNF6 C1QTNF7 C2CD5 C3AR1 C8G CAB39L CABIN1 CABLES1 CACNA1C CACNA1G CACNA2D1 CALCRL CAMSAP1 CAMSAP2 CANT1 CARF CASKIN2 CAV3 CBX5 CC2D2A CCAR1 CCDC141 CCDC159 CCDC186 CCDC28A CCDC61 CCDC80 CCDC85A CCDC88A CCDC9 CCDC90B CCDC91 CCN4 CCND3 CCNDBP1 CCNG2 CCNK CCNYL1 CCSER2 CCT5 CCT7 CD151 CD36 CDC123 CDC14A CDC27 CDC42BPB CDC42EP4 CDC42SE2 CDH11 CDH13 CDIPT CDK16 CDK19 CDK4 CDKAL1 CDKN2C CDON CDPF1 CDR2L CDS2 CEMIP2 CENPQ CEP104 CEP19 CEP192 CEP63 CEP76 CERT1 CFLAR CGGBP1 CHCHD7 CHD1 CHD4 CHFR CHIC2 CHRM2 CHST12 CHSY1 CIART CILK1 CILP CIZ1 CLASP1 CLCN3 CLCN4 CLDN12 CLDND1 CLEC14A CLEC16A CLIP1 CLN8 CLPB CLPTM1L CMKLR1 CNBP CNEP1R1 CNOT4 CNOT6 CNOT7 CNOT8 CNOT9 CNPPD1 CNST COASY COBL COL18A1 COL4A2 COL4A5 COLEC11 COPS5 CORO6 COX10 CP CPED1 CPSF2 CPSF3 CPT1B CPTP CR1L CRADD CREB3 CREB3L2 CREBRF CRIP2 CRKL CRLS1 CRYAB CSDE1 CSF1 CSGALNACT1 CSK CSNK1G2 CSRP3 CTBP2 CTCF CTDNEP1 CTDSP1 CTTN CUEDC1 CWC27 CXCL14 CXXC1 CYB561A3 CYLD CYP39A1 CYYR1 DAAM1 DAB2 DAB2IP DAG1 DAPK1 DARS2 DCAF11 DCAF6 DCAKD DCHS1 DCN DCUN1D3 DDR2 DDX23 DDX46 DDX5 DEDD DENND2B DENND4A DENND4C DENND5A DENR DGAT2 DGCR8 DHCR7 DHRS1 DHRS3 DHRS7C DHX29 DHX32 DHX34 DHX38 DHX9 DIAPH1 DICER1 DIDO1 DIP2B DIPK1B DKC1 DLC1 DLG1 DLGAP4 DMAC2L DMPK DMTF1 DMXL1 DNAJB2 DNAJB4 DNAJC10 DNAJC13 DNAJC2 DNAJC27 DNAJC28 DNAL4 DNASE1L1 DNLZ DOT1L DPH5 DPP8 DPP9 DR1 DRAM2 DROSHA DSEL DTNA DTX3 DTX3L DUSP16 DUSP18 DUSP6 DUSP8 DVL1 DXO DYRK1A DYRK2 DYSF EBAG9 EBF2 EBP ECSIT EDEM2 EDEM3 EDNRB EEF1B2 EEIG2 EEPD1 EFCAB14 EFNB2 EFNB3 EFR3A EGLN2 EHBP1L1 EIF1AD EIF2D EIF2S1 EIF3C EIF4E EIF4E2 EIF4G1 EIF4G2 EIF5A EIF5B EIPR1 ELF1 ELF2 ELK3 ELK4 ELL2 ELMOD3 ELOVL1 EMC4 EMG1 EMILIN1 EMSY ENHO ENO3 ENOX2 ENPP4 ENTPD7 EP300 EPB41L2 EPC1 EPN1 EPN2 EPN3 ERAP1 ERBIN ERGIC2 ESRRA ESRRB ESRRG ETFBKMT EVA1B EVI5L EVL EXD2 EXO5 EXOC5 EXT1 EXTL1 EXTL2 EXTL3 EZH1 FAM110B FAM120A FAM131A FAM135A FAM13B FAM174A FAM193B FAM204A FAM20B FAM20C FAM222B FAM229B FAM3A FAM43A FAM53A FAM53B FAM78A FANCE FARS2 FASTK FASTKD2 FASTKD4 FBF1 FBH1 FBLIM1 FBLN2 FBLN5 FBRSL1 FBXL15 FBXL3 FBXL8 FBXO40 FBXO42 FBXO45 FBXO8 FEM1B FEM1C FGF1 FGF16 FGFR1 FGFR1OP2 FGFRL1 FHL2 FIBIN FICD FIGN FKBP5 FKRP FLAD1 FLCN FLI1 FLRT2 FMO2 FNDC3A FNIP1 FOXJ2 FOXN3 FOXO3 FOXP1 FOXP2 FRMD6 FRY FRYL FRZB FSD2 FTSJ1 FTSJ3 FUBP1 FURIN FUT8 FUZ FYCO1 FYN FZD1 FZD4 FZD5 FZD9 G2E3 GAB1 GABARAPL1 GAK GALNT1 GALNT11 GALNT15 GALNT17 GALNT18 GALT GAPVD1 GAR1 GAREM1 GAS1 GAS2L1 GAS6 GASK1B GATA2 GATA4 GATAD2A GBA1 GBF1 GCNT1 GDPD5 GFOD1 GFOD2 GGA1 GGNBP2 GGPS1 GGTA1 GHITM GHR GIMAP1 GJC1 GLIS2 GMCL1 GMPPA GNA12 GNB1 GNPTAB GOLGA1 GOLGA3 GOLGA4 GOLIM4 GOLPH3 GPAT4 GPATCH11 GPATCH4 GPBP1 GPBP1L1 GPR153 GPR155 GPR22 GPR4 GPRASP1 GPRASP3 GPRC5C GPT2 GSG1L GSK3B GTF2H1 GTF2H4 GUCD1 GUK1 H1-0 HABP4 HACL2 HAGHL HAND2 HCFC1 HCFC1R1 HDAC4 HDHD3 HDLBP HEATR1 HEATR3 HEATR5A HECA HERPUD2 HEXIM1 HIGD1A HIGD1B HIKESHI HIPK1 HIPK2 HIPK3 HIVEP2 HIVEP3 HJV HLF HMBOX1 HMGXB4 HNRNPF HNRNPL HOMER1 HPS4 HR HS3ST1 HS3ST5 HSD17B11 HSDL2 HSF1 HSPB8 HSPBP1 HSPD1 HTRA3 HUWE1 HYAL2 HYCC1 IBTK ICA1 IFI35 IFIT2 IFNAR2 IFNGR2 IFRD1 IFRD2 IFT20 IFT27 IGFBP4 IKZF5 IL15 IL15RA IL34 IMMP1L ING1 INO80 INPP4A INPP5A INPP5E INPPL1 INSIG2 INSR INTS13 INTS14 INTS3 INTS7 IPO13 IPO7 IPO8 IRF2BPL IRS1 IRX2 IRX3 IRX4 ISLR ITCH ITGA1 ITGB5 ITGB6 ITPKB ITPR1 ITPRIPL1 ITPRIPL2 ITSN1 IVNS1ABP JAG1 JMJD4 JMY JOSD1 JPH2 JTB KANSL2 KAT2B KAT6A KAT6B KATNBL1 KBTBD12 KBTBD2 KCNA4 KCNB1 KCNJ11 KCNJ12 KCNJ2 KCNJ3 KCNJ5 KCNJ8 KCNN2 KCTD3 KDM2A KDM5A KDM5C KDM5D KEAP1 KIDINS220 KIF1B KIF1C KIF2A KLC1 KLC2 KLF13 KLF4 KLF9 KLHDC3 KLHDC8A KLHDC8B KLHL15 KLHL2 KLHL22 KLHL23 KLHL24 KLHL30 KLHL31 KLHL36 KLHL9 KMT2C KMT5B KYAT1 LAMA4 LAMB3 LAMTOR3 LARGE1 LARP4B LARP7 LARS2 LATS1 LDAF1 LDB1 LDB2 LDLR LDLRAD4 LGALS8 LGR4 LIAS LIG4 LIMD1 LIN54 LMAN2 LMBR1 LMOD2 LMTK2 LOXL1 LRATD2 LRFN4 LRIG1 LRP11 LRP3 LRRC17 LRRC28 LRRC32 LRRC39 LRRC3B LRRC49 LRRC61 LRRC8C LRRC8D LRRFIP2 LSM1 LSM14A LSMEM1 LUC7L3 LUZP1 LY6E LYNX1 LYSMD3 LZIC LZTR1 MAF1 MAGED1 MAGI1 MAML3 MAN1A2 MAN2A2 MAP1A MAP2K3 MAP3K11 MAP3K3 MAP4K5 MAP7D1 MAPDA MAPK10 MAPK4 MAPK6 MAPKAP1 MAPKAPK3 MARCHF3 MARCHF5 MARCHF8 MARK2 MARK3 MARVELD1 MATN2 MAVS MB MBNL1 MBNL2 MBOAT7 MBTPS1 MCFD2 MCM3AP MCM9 MCOLN1 MCRS1 MED1 MED13 MED24 MEF2C MEGF8 MEGF9 MEIS1 MEOX1 MEOX2 MEPCE METRNL METTL13 METTL16 METTL18 METTL6 METTL9 MFHAS1 MFN1 MFN2 MFNG MFSD6 MGAT1 MGAT5 MGLL MGME1 MIB1 MIB2 MICU1 MID1IP1 MIDEAS MIDN MIEF1 MIER1 MIF4GD MIGA1 MIGA2 MINDY1 MINDY2 MINK1 MIS12 MIX23 MKKS MKNK1 MLEC MLLT10 MLLT11 MMGT1 MMP15 MN1 MON1A MORF4L2 MORN4 MOSPD3 MPHOSPH9 MPPED2 MRPL30 MRPL4 MRPL42 MRPL48 MRPL55 MRRF MRTFA MSL1 MSL2 MTF1 MTFR1L MTIF2 MTMR14 MTMR9 MTRF1 MTRR MTSS1 MTSS2 MUS81 MYADML2 MYCBP2 MYH10 MYH6 MYH7 MYL12A MYLK3 MYNN MYO10 MYO1E MYO9A MYOCD MYOT MYOZ2 MYPN NABP1 NADK NARS1 NARS2 NAT10 NBEAL1 NBR1 NCAPD3 NCDN NCOA1 NCOA2 NCOA3 NCOR1 NCOR2 NDE1 NDEL1 NDNF NDUFAF1 NDUFB11 NDUFB3 NDUFC2 NDUFS8 NDUFV1 NECTIN1 NEDD9 NEK1 NEK9 NEMP1 NF2 NFE2L1 NFIA NFIB NFIL3 NHSL1 NIBAN2 NICN1 NIM1K NIN NIPA2 NIPAL3 NIPBL NKX2-5 NLK NME6 NMNAT3 NOCT NOD1 NPR1 NR1D1 NR1D2 NR1H3 NR2F6 NR3C1 NR4A3 NRDC NRIP1 NRP2 NRTN NSMF NSUN3 NTMT1 NTN1 NTN4 NUAK1 NUDT3 NUDT4 NUDT5 NUP62 NXPE4 OAF OARD1 OCIAD1 ODC1 OGDH OLFM1 OLFML2B OPHN1 ORAI3 ORMDL2 OSBPL11 OSBPL3 OSBPL8 OSGEPL1 OTUD4 OTUD7B OXNAD1 P2RY2 P2RY6 PACSIN3 PAFAH1B1 PAICS PAK4 PAK6 PALLD PALMD PALS1 PAM PANK1 PAPOLA PAQR4 PARK7 PARP3 PARP9 PBRM1 PBXIP1 PCDH18 PCDH19 PCDH7 PCED1A PCGF3 PCGF5 PCID2 PCIF1 PCM1 PCMTD2 PCNX3 PCNX4 PCYT1A PDE12 PDE8A PDGFA PDGFB PDGFC PDGFRA PDPK1 PDPR PDS5B PDSS2 PDZD8 PEAK1 PEG3 PELI1 PER1 PER3 PERM1 PEX16 PEX2 PGAP2 PGAP4 PGF PGM2L1 PHETA1 PHF12 PHF20L1 PHF3 PHF7 PHKA2 PHKB PHLPP1 PHOSPHO2 PI4KB PIEZO1 PIGC PIGO PIGV PIK3C2A PIK3R1 PIK3R2 PIP5K1A PIP5K1B PIRT PITPNC1 PITPNM1 PITPNM2 PKD2 PKDCC PKIG PKN2 PKNOX1 PLAAT3 PLCB1 PLD3 PLEKHA2 PLEKHA3 PLEKHG2 PLEKHM3 PLOD3 PLPP7 PLSCR3 PLSCR4 PLTP PLXNB1 PLXNB2 PMEPA1 PNKP PNPLA8 PNRC1 PODN POFUT3 POLR1A POLR1D POLR3D POMGNT1 POMK POPDC2 PPARD PPCDC PPFIBP1 PPFIBP2 PPIL3 PPIP5K2 PPM1A PPM1B PPM1L PPP1R12B PPP1R14B PPP1R14C PPP1R15A PPP1R15B PPP1R16A PPP1R37 PPP1R3B PPP1R9B PPP2R5A PPP2R5B PPP2R5E PPP3CB PPP4R3A PPP6R3 PPTC7 PRDX5 PREB PRELID1 PREPL PREX2 PRICKLE1 PRKAG2 PRKAR1A PRKCE PRKCH PRKD3 PRKN PRKX PRMT7 PROSER2 PROX1 PRR13 PSKH1 PSMA4 PSMB10 PSMD12 PSMD13 PSME3IP1 PSPC1 PSPH PTEN PTER PTGFR PTGR2 PTH1R PTK2 PTP4A2 PTPA PTPN1 PTPN14 PTPN21 PTPN4 PTPN9 PTPRA PTPRF PTPRG PTPRK PTPRS PWWP3B PXMP2 PXYLP1 QRICH1 R3HDM1 R3HDM2 RAB11FIP3 RAB23 RAB29 RABEP1 RABL6 RAD23B RAD50 RAD51D RAF1 RAI1 RAI2 RALB RALBP1 RAP2B RARA RARB RASGRP3 RASL10B RB1CC1 RBBP6 RBCK1 RBL2 RBM10 RBM15 RBM17 RBM18 RBM19 RBMS2 RBSN RC3H1 RC3H2 RCC1L RCHY1 RCOR1 REST RET REV3L REXO1 RFESD RFTN1 RFX5 RFXANK RGMA RGMB RHBDD3 RHBDF2 RHEB RHOB RHOBTB1 RHOBTB2 RHOJ RHOQ RITA1 RMI1 RMND1 RMND5A RMND5B RNASEH1 RNASEL RNF103 RNF11 RNF111 RNF14 RNF144B RNF145 RNF146 RNF152 RNF157 RNF167 RNF19A RNF20 RNF214 RNF216 RNF31 RNF38 RNF41 RNF44 RNF6 RNLS RNMT ROCK2 RPAP1 RPL30 RPL34 RPP14 RPTOR RREB1 RSPRY1 RSRP1 RTL3 RTL6 RTN4IP1 RTN4RL1 RTP4 RUVBL2 RXRB RXRG RYK S100A16 S100A6 S1PR1 S1PR3 SACS SAMD5 SAMM50 SASH1 SATB1 SAV1 SBF1 SBK2 SC5D SCAF1 SCAF11 SCAP SCARA5 SCMH1 SCN1B SCN5A SCX SCYL2 SDF4 SDHB SEC14L1 SEC16A SEC24C SECISBP2L SEMA3B SEMA3F SEMA4D SEMA5A SEMA6A SEMA6D SENP1 SENP6 SERTAD1 SERTAD2 SERTAD4 SESN1 SETBP1 SETD5 SETDB2 SF3A2 SF3B3 SFSWAP SGCA SGCD SGMS1 SGSM2 SH2B1 SH2B3 SH3BGR SH3BP4 SH3BP5L SH3RF2 SHARPIN SHB SHISA3 SHOC2 SIPA1L1 SIPA1L2 SKIC3 SKIC8 SKIL SLAIN2 SLC11A2 SLC16A14 SLC16A3 SLC20A1 SLC20A2 SLC25A16 SLC25A26 SLC25A34 SLC25A39 SLC25A4 SLC25A44 SLC26A2 SLC27A1 SLC30A1 SLC30A5 SLC33A1 SLC35A2 SLC35A4 SLC35A5 SLC35C1 SLC35E2B SLC35F5 SLC35H1 SLC37A1 SLC37A3 SLC37A4 SLC38A1 SLC38A10 SLC38A3 SLC39A10 SLC39A7 SLC39A9 SLC40A1 SLC41A1 SLC44A1 SLC45A3 SLC45A4 SLC46A3 SLC4A2 SLC5A6 SLC66A2 SLC6A8 SLC71A1 SLC7A1 SLC9A1 SLC9D1 SLCO2B1 SLCO5A1 SLIT2 SLIT3 SLMAP SMAD4 SMAD5 SMAD6 SMARCA2 SMARCAL1 SMCR8 SMG5 SMIM13 SMIM15 SMIM5 SMIM8 SMPX SMURF2 SNAPC4 SNN SNRK SNRPD2 SNX10 SNX13 SNX17 SNX19 SOBP SOCS4 SOCS5 SOCS6 SOD2 SORBS2 SOS1 SOX12 SOX4 SPATA13 SPATS2 SPEN SPHK2 SPI1 SPNS1 SPPL3 SPRED1 SPRED2 SPRY1 SPRY4 SPSB1 SPSB4 SQOR SREBF2 SRF SRPX2 SRR SRSF5 SSBP1 SSBP3 SSBP4 SSH2 SSR4 ST13 ST3GAL2 ST3GAL3 ST3GAL6 ST6GALNAC4 STAG1 STARD7 STARD8 STAT5A STAT6 STAU2 STK11 STK24 STK25 STON1 STOX2 STRN3 STT3B STUB1 SUGP2 SULF1 SULF2 SYK SYMPK SYNJ2BP-COX16 SYS1 SYT7 TAF2 TAF3 TAF5L TAOK3 TAPBP TASP1 TBCCD1 TBCEL TBPL1 TBX3 TBX5 TCF12 TCF3 TCF4 TEK TESK1 TESK2 TEX2 TEX30 TFB2M TFDP2 TFE3 TFPI TFPT TGFB2 TGFB3 TGFBR3 THAP1 THBS2 THNSL1 THRB THTPA TIA1 TIAM1 TIE1 TIGD2 TIMM10 TIMM21 TIMM9 TINF2 TIRAP TJP1 TLE1 TLE3 TLE4 TLK1 TLR2 TLR3 TLR4 TM4SF1 TM9SF1 TMCC1 TMEM100 TMEM115 TMEM129 TMEM138 TMEM140 TMEM165 TMEM168 TMEM177 TMEM184C TMEM185B TMEM204 TMEM205 TMEM218 TMEM268 TMEM39A TMEM50A TMEM50B TMEM59 TMEM63B TMEM64 TMEM68 TMEM69 TMEM71 TMOD4 TMTC3 TNC TNFAIP1 TNFRSF14 TNFRSF1A TNFRSF21 TNIP1 TNNI3 TNPO3 TNRC18 TNRC6A TNRC6C TOMM40L TOP3A TOP3B TOPORS TOR1AIP1 TOR1AIP2 TPCN1 TPM1 TPST1 TRAF7 TRAK2 TRAM1 TRAPPC13 TRAPPC4 TRIL TRIM26 TRIM28 TRIM32 TRIM37 TRIM41 TRIM8 TRIO TRIP11 TRMT1 TRMT10C TRMT112 TRMT61A TRPT1 TSC1 TSC22D1 TSC22D2 TSC22D4 TSEN34 TSHZ1 TSLIG1 TSPAN12 TSPAN9 TSSC4 TTBK2 TTC23 TTC28 TTC9C TTI1 TTLL1 TTLL11 TTLL4 TTN TUBG2 TUBGCP4 TULP4 TUSC2 TUT4 TUT7 TYK2 UBAP1 UBE2B UBE2E3 UBE2F UBE2J2 UBE2K UBE2QL1 UBE3A UBE4A UBIAD1 UBL3 UBL7 UBN1 UBN2 UBOX5 UBR5 UBTD1 UCP2 UCP3 ULK1 ULK2 UNC13B UQCC3 URGCP URI1 UROS USF1 USP1 USP10 USP16 USP2 USP20 USP21 USP24 USP32 USP40 USP46 USP47 USP53 USP54 USP8 USP9X UTP20 UTY VAC14 VAMP8 VARS2 VASP VAV2 VCP VDAC1 VGLL4 VPS13B VPS13D VPS26A VPS50 VTI1B VWA7 WAC WAPL WASF2 WASHC3 WBP1 WBP11 WBP4 WDFY3 WDR12 WDR13 WDR24 WDR33 WDR35 WDR37 WDR45 WDTC1 WHAMM WNK1 WNK2 WNT5A WRAP53 WRNIP1 WSB2 WSCD1 WWP1 XIAP XPO6 XPOT YAP1 YEATS4 YIF1A YIPF2 YY2 ZBTB14 ZBTB17 ZBTB20 ZBTB21 ZBTB22 ZBTB38 ZBTB4 ZBTB44 ZC3H10 ZC3H15 ZC3H6 ZC3H7B ZCCHC14 ZDHHC14 ZDHHC16 ZDHHC21 ZDHHC3 ZDHHC4 ZDHHC5 ZDHHC6 ZDHHC7 ZDHHC9 ZEB2 ZFAND2A ZFHX2 ZFHX3 ZFP30 ZFP62 ZFTRAF1 ZFYVE26 ZFYVE9 ZHX3 ZKSCAN1 ZKSCAN5 ZKSCAN7 ZMIZ2 ZMYM5 ZMYND11 ZNF106 ZNF205 ZNF428 ZNF513 ZNF569 ZNF691 ZNF740 ZNF76 ZNRF1 ZSCAN21 ZSCAN29 ZSWIM1 ZZZ3
